Paper: PMC10959158
Source: Rummagene, which extracts columns of genes from supplementary tables. Genes are given as human symbols even where the study used another organism, and not in the table's order.

Column: supplementary_data1_bbae110.xlsx-SNP-SELEX_FirstBatch-Detailed_TFs_evaluated_for_each_model_based_on_the_First_Batch_subset_of_the_SNP-SELEX_data; supplementary_data2_bbae110.xlsx-SNP-SELEX_FirstBatch_AUROC-AUROCs_for_each_model_and_TF_based_on_the_First_Batch_subset_of_the_SNP-SELEX_data; supplementary_data2_bbae110.xlsx-SNP-SELEX_FirstBatch_AUPRC-AUPRCs_for_each_model_and_TF_based_on_the_First_Batch_subset_of_the_SNP-SELEX_data; supplementary_data4_bbae110.xlsx-SNP-SELEX_FirstBatch_r-Spearman_rank_correlation_coefficients_and_related_statistics_for_each_TF_based_on_the_First_Batch_subset_of_the_SNP-SELEX_data
Genes (167): ALX1, ALX3, ATF2, ATF3, ATF6B, ATOH1, BHLHA15, BHLHE23, BHLHE40, CDX1, CEBPB, CEBPE, CLOCK, CREB1, CREB3L4, CREB5, CUX1, DBP, DLX1, DLX4, DLX5, DMRTA1, DUXA, E2F4, EGR1, EGR3, ELF1, ELF2, ELF3, ELF5, ELK1, ELK3, EMX1, EN2, ERG, ESRRG, ESX1, ETV1, ETV2, ETV4, ETV5, ETV7, FERD3L, FEV, FIGLA, FLI1, FOXA1, FOXA2, FOXB1, FOXP2, FOXR2, GATA3, GATA5, GBX2, GCM1, GCM2, GLI3, GRHL1, HESX1, HLF, HNF1B, HOXA10, HOXA13, HOXA6, HOXB13, HOXC10, HOXC11, HOXC4, HOXC9, HOXD10, HOXD13, HSF1, HSF2, HSF4, IRF3, IRF7, IRF8, IRF9, ISX, JDP2, JUN, JUND, KLF12, KLF13, LHX5, LHX6, LHX8, LHX9, LMX1B, MAF, MAFG, MBNL2, MEF2B, MEIS2, MEIS3, MIXL1, MSC, MYBL1, MYBL2, MYOD1, MYOG, NEUROG1, NFATC1, NFATC3, NFE2, NFIC, NFIX, NFKB2, NHLH1, NHLH2, NR2F1, NR5A1, NRL, OLIG2, OLIG3, OTX1, OVOL1, PAX5, PAX7, PAX8, PHOX2B, PKNOX1, POU3F2, POU4F3, POU5F1, PROP1, RAX, RFX1, RFX2, RFX3, RFX6, SCRT1, SKOR2, SNAI1, SNAI2, SNAI3, SOX7, SPDEF, SPIB, TBX20, TBX3, TBXT, TFAP2A, TFAP2B, TFAP2E, TFCP2, TFE3, TGIF2LX, UBP1, VAX2, VENTX, VSX1, VSX2, YBX1, YY1, YY2, ZBTB26, ZIC1, ZNF140, ZNF32, ZNF396, ZNF524, ZNF580, ZNF597, ZNF740, ZNF75A, ZNF784

Column: supplementary_data1_bbae110.xlsx-SNP-SELEX_NovelBatch-Detailed_TFs_evaluated_for_each_model_based_on_the_Novel_Batch_subset_of_the_SNP-SELEX_data; supplementary_data2_bbae110.xlsx-SNP-SELEX_NovelBatch_AUROC-AUROCs_for_each_model_and_TF_based_on_the_Novel_Batch_subset_of_the_SNP-SELEX_data; supplementary_data2_bbae110.xlsx-SNP-SELEX_NovelBatch_AUPRC-AUPRCs_for_each_model_and_TF_based_on_the_Novel_Batch_subset_of_the_SNP-SELEX_data; supplementary_data4_bbae110.xlsx-SNP-SELEX_NovelBatch_r-Spearman_rank_correlation_coefficients_and_related_statistics_for_each_TF_based_on_the_Novel_Batch_subset_of_the_SNP-SELEX_data
Genes (372): ALX1, ALX3, ARX, ASCL2, ATF2, ATF3, ATF4, ATF6B, ATOH1, BARHL1, BARHL2, BARX2, BATF, BATF3, BBX, BCL6B, BHLHA15, BHLHE22, BHLHE23, BHLHE40, BSX, CDX1, CDX4, CEBPB, CEBPE, CEBPG, CLOCK, CREB1, CREB3, CREB3L1, CREB5, CREM, CRX, CTCF, CUX1, CUX2, DBP, DBX2, DEAF1, DLX1, DLX2, DLX3, DLX4, DLX5, DLX6, DMBX1, DMRT3, DMRTA1, DRGX, DUXA, EBF2, EGR1, EGR3, ELF1, ELF2, ELF4, ELF5, ELK1, ELK3, ELK4, EMX1, EN1, EN2, EOMES, ERG, ESRRA, ESRRG, ESX1, ETS2, ETV1, ETV2, ETV4, ETV5, EVX1, EVX2, FEV, FIGLA, FLI1, FOS, FOSL1, FOXA1, FOXA2, FOXB1, FOXC2, FOXD3, FOXI1, FOXI2, FOXJ2, FOXK1, FOXK2, FOXL2, FOXM1, FOXO1, FOXO3, FOXO4, FOXO6, FOXP2, GATA2, GATA3, GATA4, GATA5, GATA6, GBX2, GCM2, GFI1B, GLI3, GLIS1, GSC, GSX1, GSX2, HESX1, HEY1, HEY2, HLF, HMBOX1, HMX1, HMX2, HNF1A, HOXA10, HOXA11, HOXA13, HOXA2, HOXA4, HOXA5, HOXA6, HOXA7, HOXA9, HOXB13, HOXB5, HOXB7, HOXB9, HOXC10, HOXC11, HOXC4, HOXC9, HOXD1, HOXD10, HOXD12, HOXD3, HOXD4, HOXD9, HSF1, HSF2, HSF4, HSF5, HSFY1, INSM1, IRF5, IRF7, IRF8, IRX5, ISL1, ISX, JDP2, JUNB, JUND, KLF10, KLF11, KLF12, KLF13, KLF14, KLF15, KLF16, KLF2, KLF4, LEF1, LHX4, LHX5, LHX8, LHX9, LIN28B, LINGO4, LMX1A, LMX1B, MAF, MAFA, MAFB, MAFF, MAFG, MAX, MBNL2, MEF2B, MEF2C, MEOX1, MEOX2, MIXL1, MLX, MNX1, MSC, MSX1, MSX2, MYBL1, MYBL2, MYCN, MYF6, MYOD1, MYOG, NANOG, NEUROG1, NEUROG2, NFAT5, NFATC1, NFATC2, NFATC3, NFATC4, NFIC, NFIX, NFKB2, NHLH1, NHLH2, NKX2-3, NKX2-8, NKX6-1, NKX6-2, NPAS2, NR1D1, NR1D2, NR1I2, NR2C1, NR2E1, NR2F6, NR3C1, NR3C2, NR4A1, NR4A2, NR4A3, NR5A1, NR5A2, NR6A1, NRL, OLIG2, OLIG3, ONECUT1, ONECUT2, ONECUT3, OSR2, OTX1, OTX2, OVOL1, OVOL2, PAX1, PAX2, PAX6, PAX7, PAX8, PAX9, PDX1, PHOX2A, PHOX2B, PITX1, PITX2, PITX3, PKNOX1, PKNOX2, POU2F2, POU2F3, POU3F2, POU3F4, POU4F1, POU4F2, POU4F3, POU6F1, PROP1, PROX1, PROX2, PRRX2, RARA, RARG, RAX, RBPJ, RFX1, RFX5, RFX7, RHOXF1, RHOXF2, RORB, RUNX3, RXRA, RXRG, SCRT1, SHOX, SIX1, SIX2, SIX4, SIX6, SNAI1, SNAI2, SOHLH2, SOX10, SOX11, SOX12, SOX14, SOX15, SOX18, SOX3, SOX4, SOX8, SOX9, SPIB, SREBF1, TBX2, TBX20, TBX21, TBX3, TBXT, TCF12, TCF15, TCF21, TCF4, TCF7, TCF7L2, TEAD1, TEAD2, TFAP2A, TFAP2B, TFAP2C, TFAP2E, TFAP4, TFCP2, TFCP2L1, TFE3, TFEB, TFEC, TGIF2, TGIF2LX, TGIF2LY, THRB, TLX2, TLX3, USF1, USF2, VAX1, VAX2, VENTX, VSX1, VSX2, XBP1, YBX1, YY1, YY2, ZBTB12, ZBTB20, ZBTB34, ZBTB37, ZBTB46, ZBTB7A, ZBTB7B, ZFP41, ZFP42, ZGLP1, ZIC1, ZIC3, ZIC4, ZNF138, ZNF143, ZNF174, ZNF32, ZNF410, ZNF436, ZNF444, ZNF501, ZNF524, ZNF580, ZNF597, ZNF660, ZNF713, ZNF740, ZNF771, ZSCAN1, ZSCAN16, ZSCAN31, ZSCAN9

Column: supplementary_data1_bbae110.xlsx-ASB-Detailed_TFs_evaluated_for_each_model_based_on_the_ASB_data; supplementary_data5_bbae110.xlsx-Sheet_1-Unnamed_0; supplementary_data6_bbae110.xlsx-ASB_AUROC-AUROCs_for_each_model_and_TF_based_on_the_ASB_data; supplementary_data6_bbae110.xlsx-ASB_AUPRC-AUPRCs_for_each_model_and_TF_based_on_the_ASB_data
Genes (377): AFF1, AGO2, AHR, AR, ARID1A, ARID1B, ARID2, ARID3A, ARID4B, ARNT, ASCL1, ATF1, ATF2, ATF3, ATF4, ATF7, BACH1, BCL11B, BCL6, BCOR, BHLHE40, BMI1, BRCA2, BRD2, BRD4, CAT, CBFA2T2, CBFA2T3, CC2D1A, CDK8, CDK9, CDKN1B, CDX2, CEBPA, CEBPB, CEBPG, CENPA, CHAMP1, CHD1, CHD8, CLOCK, CREB1, CREBBP, CREM, CRTC2, CTBP1, CTCF, CTCFL, CTNNB1, CUX1, DPF2, DRAP1, DUX4, E2F1, E2F6, E2F8, E4F1, EBF1, EBF3, EGR1, EGR2, EHMT2, ELF1, ELF3, ELF4, EMSY, EP300, EP400, EPAS1, ERF, ERG, ESR1, ESR2, ESRRA, ETS1, ETV1, ETV5, ETV6, EZH2, FEZF1, FLI1, FOS, FOSL1, FOXA1, FOXA2, FOXA3, FOXK2, FOXP1, GABPA, GABPB1, GATA1, GATA2, GATA3, GATA4, GATA6, GATAD2A, GATAD2B, GATD1, GLIS1, GLIS2, GMEB1, GRHL2, GTF2F1, HAND2, HCFC1, HDAC1, HDAC2, HDGF, HES1, HEY1, HIC1, HIF1A, HIF3A, HIRA, HLF, HNF4A, HOXB13, IKZF1, IKZF2, IKZF3, ILF3, INTS11, INTS13, IRF4, IRF5, ISL1, JARID2, JUN, JUNB, JUND, KDM1A, KDM2B, KDM5B, KDM6A, KLF1, KLF10, KLF11, KLF5, KLF8, KLF9, KMT2A, KMT2B, L3MBTL2, LEF1, LMNA, MAF, MAFG, MAFK, MAX, MAZ, MBD4, MBL2, ME3, MED26, MEF2B, MEIS2, MGA, MITF, MLLT1, MNT, MTA2, MTA3, MTOR, MXI1, MYB, MYBL2, MYC, MYCN, MYOD1, NANOG, NBN, NCOA1, NCOA2, NCOA3, NCOR1, NELFA, NELFE, NEUROD1, NFATC2, NFATC3, NFE2, NFIA, NFIB, NFIC, NFIL3, NFKB1, NFXL1, NFYC, NKX2-1, NOTCH1, NR1H3, NR2C1, NR2F1, NR2F6, NR3C1, NRF1, OLIG2, ONECUT2, OSR2, OTX2, PATZ1, PAX2, PBX1, PBX2, PBX3, PCF11, PEX2, PGR, PHOX2B, PKNOX1, PPARG, PRDM1, PRDM10, PRDM4, PRDM6, PRDM9, PRMT1, PTEN, PYGO2, RAD21, RAD51, RAG2, RARA, RB1, RBBP5, RBFOX2, RBM22, RBM25, RBPJ, RELA, RELB, REST, RFX1, RFX5, RNF2, RUNX1, RUNX1T1, RUNX2, RUNX3, RXRA, RXRB, SAP130, SATB1, SCRT1, SCRT2, SFPQ, SIN3A, SIX2, SKI, SKIL, SKP2, SMAD2, SMAD3, SMAD4, SMARCA4, SMARCA5, SMARCC1, SMARCE1, SMC1A, SMC3, SNAI2, SOX13, SOX2, SOX6, SP1, SP2, SP3, SP5, SP7, SPI1, SREBF2, SRF, SS18, SSRP1, STAG1, STAG2, STAT1, STAT3, SUMO2, SUPT5H, SUZ12, TAF9B, TAL1, TARDBP, TBP, TBX21, TBX3, TBX5, TCF12, TCF21, TCF3, TCF4, TEAD1, TEAD3, TEAD4, TFAP2A, TFAP2C, THAP11, TLE3, TLX1, TP53, TP53BP1, TP63, TRIM22, TRIM24, TRIM28, USF1, USF2, USP7, VEZF1, XBP1, YBX1, YY1, ZBTB11, ZBTB17, ZBTB20, ZBTB21, ZBTB26, ZBTB33, ZBTB40, ZBTB44, ZBTB48, ZBTB7A, ZBTB8A, ZC3H11A, ZEB2, ZFHX2, ZFP64, ZFX, ZIC2, ZNF121, ZNF143, ZNF184, ZNF189, ZNF2, ZNF217, ZNF24, ZNF316, ZNF335, ZNF34, ZNF341, ZNF366, ZNF382, ZNF384, ZNF394, ZNF395, ZNF398, ZNF426, ZNF444, ZNF449, ZNF486, ZNF507, ZNF512, ZNF512B, ZNF513, ZNF518A, ZNF532, ZNF555, ZNF574, ZNF577, ZNF579, ZNF592, ZNF600, ZNF623, ZNF629, ZNF639, ZNF654, ZNF660, ZNF687, ZNF692, ZNF76, ZNF768, ZNF770, ZNF843, ZSCAN29, ZSCAN4, ZXDB
